Gene lists read by software from the paper's tables and supplementary files (Rummagene). Names were converted to human gene symbols, whatever the organism studied; row order is not kept.

Genes (2411): ADK SH2D1B GSE1 NT5C3B KLF13 CD48 CDC42EP3 ZFAT GDE1 LY96 LSM7 PATL2 ECRG4 DZIP3 CENPP SERPINB1 C10orf95 MLC1 LBH NME6 MYL12A GNAQ SPCS1 PPP5C GIPC1 TAGLN2 UBXN11 SHFL ZNF718 DAP3 PRKD3 MPI ARPC5L OXNAD1 COL6A1 ZMAT4 MRPS18C L3HYPDH PPP2R5E PTGDS LAT STX8 MYBL2 ASL SPATC1L IFI27L1 CRACR2A GTPBP4 PIERCE2 MCF2L2 RCN1 TIMM10 UBE2E2 NOSIP ARHGEF35 EIF4E3 SLC14A1 FAH ENTPD1 RNF217 HEBP2 EFHB ADCY9 DYNLT2B KRT2 TPI1 NUCB2 CEP15 HSD17B14 CCSAP SH2D3A SRP14 DYNC2I1 PM20D1 IPO9 ELOVL5 SKIC2 CEBPZ NOMO3 GYPE S1PR5 CHN1 GYG1 SNRPC DHRS4 CEP63 PRDX3 MCUB JAKMIP1 S100A13 DGCR6 BANF1 LILRB3 DDX5 STK32C CARS1 ZC3H8 GSTM3 MRPL19 TRIM47 NOP53 GPR18 BUD23 NLE1 SDK2 SAMHD1 AP1S1 LCLAT1 ANXA1 GRIN2C PLTP ATP5MC2 ZNG1B NELFCD DYNLRB1 TPK1 BCAS1 PDK1 TRAT1 FCGBP SH2B2 TSLIG3A THEM4 GEMIN7 TMC4 NSF XCL1 CD3G EID1 YWHAB TPST2 CDC42SE2 WDR37 DISC1 RWDD1 ELP5 SMIM19 LGR6 ZNF879 NUCB1 MFF MTG2 ADAMTS6 LAP3 ABCC3 NUDT12 NANOS3 SIRAL2 RPL18A STX2 ERGIC2 UBE3C DR1 TMEM273 TNFSF10 ZNF391 UFSP2 CSNK2A2 RAC1 PTTG1IP KLF6 PRR29 PSMB9 MGST3 EGR3 GPR171 IFI30 CLBA1 PDK2 PDE9A FBP1 JAML PLAGL1 APMAP NME4 NAGK SMCO4 PLXDC1 HLA-F PTPRN2 DUSP3 ITGB3BP RPL23A PLEKHH2 PSMB3 ITGB7 FIG4 C15orf40 FBXO7 UBASH3A ATP8B4 HHEX ASNSD1 RPS6KA2 CDC7 FANCG KIAA0930 FBLN5 IMMT FLT4 RAB4A NAA38 SLC15A2 MYO5C MPHOSPH9 DGKQ FCER1A CD63 GRAMD1A PARP15 NMT2 CFL2 ZNF396 KLHL5 LRRC75A RCSD1 NFXL1 CHRNA1 SULF2 CES1 UBE2F RPS10 C19orf53 VCL KLHL6 MRPL14 BCL2L14 PIP4P2 PSPH BLOC1S5 EIF5A UBE2D3 CCDC152 SDR39U1 CNOT11 FXYD5 VMO1 SLC7A7 HIVEP3 WDR73 GNB5 IKZF1 ZNF568 SYK GATC EIF2A HOXB3 CAST CLHC1 CD52 DUS3L RPS12 DGCR8 MOK TPGS2 JMY HLA-DPA1 QDPR DHX32 POLE2 RPS7 ZC3H3 TEN1 FDFT1 DRAP1 RHBDF2 SPG21 RANBP3 MESP1 ACCS CPA5 COMMD7 CCL4 SS18L2 FADS2 GDI2 ARRDC5 EGLN3 DDX11 DNAJA1 XBP1 MINK1 LPIN1 BNC2 SARDH HSPBAP1 DNASE1L3 RTKN2 SPAG7 FCRL5 TANC2 PLCL1 COG6 SNX10 VMA12 TUBB2A TMED4 MED4 ZNF44 KLF5 TMEM120B ATP5MC1 RFT1 OSBPL1A NIPSNAP3B ADGRE2 RAB11A NUP107 TYROBP YIPF5 ATP2B4 NPAT ABCG2 MPHOSPH6 PDCD5 ARL17B SCAPER CELSR1 FAR1 UACA ZNF566 WBP1L UTS2 TNFRSF14 A1BG TNNT3 LAIR2 GNPTG KTN1 TIPRL SPINK2 GIMAP1 CDA NOMO1 MYL5 CEACAM21 RPS3 FXYD1 SERPINB10 TPD52 COA1 BNIP1 MZT2A RHOF SLC43A1 XRCC2 NINL PCNT ENDOG NT5C UTP25 COMMD6 SMARCB1 SYNGR1 PSMD2 RNF144B LMAN1 KLHL18 PADI2 PTGER4 GGH CNKSR1 SERPINB6 NAPG GZMH C21orf91 DNAJC16 NT5DC3 ADAP1 H2AZ2 RASSF6 SNRNP35 MEI1 RPS14 PRDX2 FMN1 CAPN10 FCAR SCAMP3 TMEM101 NDUFB2 GIMAP2 GTF2H2C BDH2 YWHAG CRYBB2 HLA-DOB NCR3 TIFA CTLA4 MTHFS GTF2H2 PPARGC1B RBM11 ZNF468 MXRA7 DAZAP1 ATP8A2 RNF8 USP36 RPS17 EIF3K CCDC146 CD8B SYNC UBE4B NINJ1 GOLT1B UTF1 HADH UPK3BL1 RTCA SFI1 INPP4B FIS1 SEC61B RNF175 CCDC126 SLC40A1 PDIA6 CLN8 EML6 COX14 DIP2A MAST4 FOXN2 PFKP RNF13 IQCB1 SYNE1 TMEM204 MGME1 CHORDC1 HP C11orf24 EIF2B2 TNRC6A SP140L TMEM50A ZFAND3 DCXR TRIM35 SARS2 FIBCD1 PHGDH GNG7 ZFP1 TRIM66 STARD3NL LY86 MAP6D1 NIT2 H1-0 ERP27 BMAL1 ANXA6 CBX3 SMIM20 ORAI2 MAPDA LPL ADPRM ZNF652 CLEC2B PTGR3 HKDC1 ORMDL3 RAPGEF3 TMEM80 MICA HES4 SYNE3 COMMD5 CHMP4A NTAN1 C14orf132 U2AF1L4 GOSR2 PLOD1 RPS25 IAH1 PTGR2 SLC22A5 HLA-G ACVR1B SMDT1 HELLS NT5C3A EXT1 ZNF638 RIN1 TRMO HEG1 FNBP4 N4BP2 ANPEP IDI1 CHCHD2 ZNF264 MAN1A1 ZMAT3 ZNF593 NDFIP1 POLR1H DLL1 EML4 CHMP2B FAM53B KIF19 UBXN6 ZSCAN9 MSMP TIMM13 EEA1 SERPINE2 PTPN4 CMTM3 ULK4 CTSF PARVB PPAT NT5E EPB41L4A CLNS1A COQ5 BLOC1S1 ATM TYW2 VSIR COL6A2 C6orf62 MPPE1 CLEC4G RABL2A OCEL1 RUNX2 CFAP97 TRIQK GDPD5 IL18R1 RAB38 DNAJC15 MAJIN KCTD10 ADIRF SULT1A2 UBE2L3 B3GAT2 P4HA3 GPRC5C IFITM2 AP2A2 NSA2 MPV17L2 WIPI1 CCS STIM2 ADPGK VSTM1 GNLY ZNF519 PRKCB CDC42 LAPTM5 ERC1 SAMM50 ATP8A1 POLR2L ERMP1 LACC1 MAP2K1 ARSG RPLP2 MT1X AK1 CD164 MLF2 HNRNPU GPM6A BOK LGALS9 CD86 YWHAH KRT10 ZBTB38 MAGEF1 ABCD4 FCER1G F13A1 BPGM UROS PRKAR1B ZDHHC4 NEXN CHCHD5 ZNF557 BOD1L1 RASA3 NAP1L4 BTNL9 CDK10 CNOT6 SESN1 YBX3 TMC6 UQCC2 ELL2 VWDE CNDP2 RPS16 PWWP2A GZMB TNFRSF1B ZNHIT6 FAM13A ZNF155 RDH5 GPR160 KIAA1328 NDUFA3 ZFP57 CELA1 KCNMA1 TWSG1 AK9 ACTG1 NLRP2 SULT1A1 GM2A GCHFR CNOT6L GSTM2 NXF1 GLTP GNMT RPS3A CFAP36 RNF145 PRMT2 DTNBP1 CHAF1A RPA2 THEMIS2 NSUN2 OTULINL MSH3 DNAAF11 RNASET2 FKBP11 GRHPR FAM43A RPS27A TAFA1 NABP1 SLC4A7 OPA3 SLC25A37 MANBA TRAPPC6B BTN2A2 GTF2H5 KATNBL1 UVSSA KLHL42 DBI RSL24D1 UFL1 F5 ARL16 ITM2C ERAP1 VAMP2 FUBP1 APOBEC3B LILRA3 ABCA1 ITGA5 C1QTNF6 LYST CENPU C4BPB HYI SLC12A5 PIGP PEX6 KCNN4 GLI4 JAKMIP2 RSRP1 TSHZ2 H2AZ1 RDH13 SNAP29 ADA RPS2 PPA1 PAXX ARMH1 PI16 AGAP1 IMMP2L HBA1 BTN2A1 PLXND1 NTAQ1 PCED1B FAM117B NINJ2 POLR2I LCP1 SLC38A1 RAMP1 NMB RPL9 PEX2 ANKH GOLM1 STYX TTC32 LINGO2 ATP1B2 IQSEC3 RAP1GAP2 CEBPG TENT4A PITRM1 LZTS2 SACM1L FAM111A TMTC4 SEL1L3 SNX25 DCAF4 APOLD1 AKIRIN1 LDAF1 TKT LRRC27 PABPC1 NMUR1 PGAP6 HLA-B CFLAR TIAM2 KIAA1143 PLCH2 ARID5B ACTN4 ITPA FTCDNL1 SH3BP5 TMEM163 CHURC1 TMEM106C RNASE6 FCRL3 PAN3 LTA4H SNX9 IRAK1BP1 ACYP2 RGMB C20orf204 ZNF595 COMTD1 CARD8 MPZL3 CA6 ENO1 B4GALT1 HLA-DMA PTAR1 AFDN SAMD12 ETFB RPS19 PEX3 XYLB GTF2F1 C15orf61 FANCF COLGALT2 ERN1 LEPROT FN3KRP F2R CCDC50 DCTN5 ZP3 SELENOW ZNF507 AKAP13 PLAAT2 RGS14 AXIN2 SLC25A29 TBCA CCL3L1 FHL3 DCLK2 GNG8 ZNF600 LIN52 TM7SF3 HDHD3 OSBPL10 HEATR5B SLC25A24 KLRC4-KLRK1 MLF1 RAD51C UBE2B VRK3 IMPDH1 DUOX1 BBOF1 MYADM HEATR6 LHPP RPL11 FRA10AC1 ZFP90 SMAGP POFUT3 C11orf21 CCDC74A LILRA2 TNNT1 REX1BD CNOT9 KPNA4 POLR1D RBBP8 EPHA4 RBM43 HIPK1 NEK1 TMEM176A LY75 ARHGAP15 GHITM AIF1 ENO2 TRIM23 PARP8 IL27RA ZNF559 FANCE PLEKHG5 SIRPG SLC25A26 MED19 HLA-DQB1 TCIRG1 DDIAS TSPAN15 LGALS3 TRABD2A UBE2J1 ALDH16A1 TPM1 NUDT2 ARHGAP11A TMA7 MEOX1 SLC35F3 PARP14 ACTA2 NELL2 CYLD ELMO1 WDR27 LYAR TFPT OCLN PI4K2B VPREB3 MTDH PPP2R1A DAP PILRB NMRK1 MRPL21 LCN8 LMNA ATAD3A CPVL PGBDF CCT8 DDT GMIP FCGRT POLE4 ZSCAN18 NSUN4 FRMD4B TRIM16 IFITM1 PIF1 SYNM HVCN1 MKNK1 RAB27B GSDMD ELOA ARHGEF26 KGD4 USP10 SNTB2 GLRX BTBD9 CCDC15 USP7 ARHGEF19 TTC39B SAAL1 ORAI1 BORCS5 LRRIQ3 RASGRP3 MON2 CRTAM ISG20 EPS8L2 RGS12 IMPA1 FADS1 ID3 PSD4 SLC41A3 CKAP2 NAP1L1 POMT1 NPIPA5 TMSB10 PCSK5 AKAP10 CRYZ CD55 GAA NKX6-3 TNFSF8 SLC66A3 DSP NPRL3 ZNF578 ADGRE1 KDSR TNNI2 PDZD8 SPATA20 DDX55 CCDC88B SIRPB1 GSAP GTF3C3 ITCH SEMA3A GLMP IP6K2 ERAP2 MRPL4 CPNE1 POLM PRP4K THAP5 LYRM4 LDHC ACAT1 CYTL1 PTP4A3 HBS1L XCL2 HDDC2 DOK7 SRD5A3 FST PADI4 SLC7A5 MMEL1 ING5 FANK1 VAMP4 EIF3G C19orf84 SLFN5 SAMD3 EPC1 IL17RE CD9 FANCA CYP1B1 PKIG ZNF846 PDE4B DYNLL2 MYH11 SUMF2 IQGAP2 SRSF10 ZNF713 G3BP1 ANK3 MICU3 RSRC2 PLA2G4C ACOT4 AKAP7 MAST3 SPECC1 PRR4 DDX59 NUDT18 BCAT1 CDO1 IFITM3 POLI APBB3 TRMT6 ERFE CDCA7L BTN3A1 ICA1L DAPK1 SPON2 ZNF480 ZNF773 THNSL2 C4orf33 SLC1A7 MSC FCER2 TOX MDH1 RALGDS ZSWIM7 NUCLEOLIN PDXDC1 SLC25A22 TBCD RFLNB FCGR2B XKR9 VASH1 MDM4 LIPT1 CPNE3 MYO7B CDC42EP1 DOK2 PDS5A NAPRT SPTBN1 TECR ADGRG1 NUTF2 MUC20 TTC38 INAFM1 ASCL2 SIDT2 ZNF418 GSTT1 RGS19 HLA-DQA1 RBL1 C5orf63 FCGR3B TCL1B BRK1 PPFIBP2 SLC25A1 B4GALNT3 PPWD1 IDH2 FHAD1 MFSD11 ZNF749 TXN GLRX5 CTSC CTSL ERO1A ANKDD1A SAT2 NOP10 ZNF880 KLHDC10 ATP23 MAN2C1 PHLDB3 SRA1 LIPT2 CKB KIF13B PLA2G2C COXFA4L3 MAF VIPR2 UBR7 GLIPR1L2 JAZF1 RETREG1 WASF2 FGFBP2 HTATIP2 LDLRAP1 COA6 NPIPB3 RMDN3 CCDC66 SLC25A51 ESR2 RBMS1 DAZAP2 PAFAH1B2 STYXL1 GBA1 TMEM128 C6orf89 PYROXD1 HS1BP3 NQO2 RAB6B TUBB6 RBAK-RBAKDN LAIR1 SMAD5 MPZL2 SBF1 TPRA1 ARHGEF3 AAK1 ETV7 TNFSF13B KRTAP5-2 ELP2 TCN2 YBEY NOL9 LYZ CD79B CCDC88C JHY TMEM230 HPGD CMC1 ZNF587 KLRD1 HIGD2A ARL17A MRPS21 ZNF257 GNG5 MRPL54 SUPT3H BCL2A1 WDSUB1 ICAM3 ATRN PPIA SHMT1 COL5A3 HIP1 RBL2 FBXO25 KIF16B EEF1AKMT3 RILPL2 TMEM51 HLA-DRB1 CARS2 LGALS2 OSCAR SQSTM1 FGFR1 KATNAL1 BORCS7 NAAA SERPINF1 HSP90B1 C1orf115 COX20 KLRC2 CD160 AKAP5 PLEKHA5 CENPV GNPTAB LIPC KCNK12 RPS24 POP5 RPS26 UBE2Q2 INF2 PXK MAN1A2 B3GNT7 IFI27L2 KLK1 ENOSF1 VAMP5 PERP LINS1 POU2AF3 ITGA1 EAF2 CD8A FBXO6 TFB1M SIVA1 EYA3 UPF3A SPATA24 EXOSC7 MBP ZNF823 CPSF2 SH3BGRL3 LARGE1 GPCPD1 HINT1 CCL3L3 FGL2 TMEM71 OSGIN1 ZNF816 IL32 MRPL34 CCT4 NDUFA10 CD300A KBTBD11 METTL2B ADCK1 MEAF6 ZYX MGST2 THBS1 PIGC RNPEP SNRNP25 EIF6 CAPN12 TBC1D2B SMIM8 GNGT2 CARHSP1 H6PD KBTBD8 MAP3K5 GCK CHGB KLRC4 SSBP4 SELENOM ISM1 CD6 DCP2 ZNF717 DMKN LGALS1 POC1A MYO16 THRA ATP5MC3 GBP5 ZNF419 GSTO1 RABAC1 RPH3A ANXA2 APOBEC3G SCD5 CSGALNACT1 PRELID1 TMEM41B FBXO10 DEMA1 OSTF1 CCDC82 NBEAL2 ENTPD4 PARK7 ZNF544 MX2 IFT88 HEATR3 LYRM9 UBE3B GINS2 DNMT1 PIP4K2A SLC7A8 FBXO2 ICE2 CTSH COX4I1 METTL8 MIF TLE4 ECHDC2 ARHGAP5 SGF29 KLHL20 NUB1 VPS53 SLC9D1 MAP3K7CL NEIL2 KRTCAP3 ARL14EP IL4I1 ZNF552 YME1L1 VIM ASB6 FHIT KLRK1 CENPM FIBP FES CCDC25 FKBP1B KYNU NMRAL1 RRP1B ARFIP1 IRF1 ZNF783 KIF2A RAB24 SLC2A11 CDC16 TXNL4A LRRC37A2 SOCS5 WARS1 KLHDC4 DDTL COX6B1 PKIA LST1 HSP90AA1 CCDC127 NLRC5 SPMIP8 LRRC7 RPS5 UBE2D1 PPIE TNRC18 CARD16 KCNAB2 SCIMP PPP1R17 SPATA32 IGHMBP2 EMC2 SAYSD1 TSPAN3 TTC16 RBM20 CDHR3 TPR ECHDC1 HLA-DQB2 AP1M1 CCZ1B MINDY2 LIAT1 LRRC57 UBE2E3 RPL3 TSPO TRMT112 NPC2 ADCY7 CBR3 MBOAT1 DNAJA3 NDUFA12 ADISSP EDN3 METTL27 DDRGK1 ASB8 CD81 AHI1 RPS11 KIR3DL2 APOBEC3H RINL ANXA11 ENC1 NCAPG2 LDHA D2HGDH TTLL12 SHTN1 DRAXIN ADI1 AKIP1 CST3 ADAT1 MRPL53 CORO1C PANK4 RFC4 OXLD1 RHOC CYB5A TSTD1 IGFBP7 SIAE BICD2 HSD17B12 AGAP3 RPH3AL CCT3 SPNS1 URGCP ZNF85 TAMM41 PGLS RASGRF2 C2CD2 CCDC163 FTSJ3 CD247 SP110 ARL11 ANXA5 SNX11 SUSD4 RTN4 ZDHHC24 AK5 TAPBPL TPP2 C12orf57 CXCR4 LIPA MAD1L1 ETS1 ABTB1 CTSB FRRS1L GCAT P2RX1 RCC1L NDUFB7 TSLIG3B TAF6 RPA3 ZNF500 SPSB1 CCDC122 STXBP2 GSDMA KLRC3 SAMD9L IFT38 DHFR RAB29 EPHB6 MCM5 TMCC3 CHEK1 HLA-A FXYD7 CCND3 ADAM10 ISCA2 CHI3L2 S100A4 HAGH PSTPIP2 RPSA AP1S3 PDE6A COG5 ZNF160 TGM4 CTSS MICAL3 GLUL LITAF SESN3 KHK ACTR2 IRF6 FAXDC2 ATP5MJ GLIPR1 SCRN2 ERI1 ITM2B TOMM20 SRR RAMP3 LSM4 DDX42 RNASE2 CLEC18A COL5A2 ENPP5 RNF212 ZNF208 TSGA10 CFAP95 SMPD3 CHMP4B LNPK TENT2 MTSS1 IDE IFFO2 RPA1 HELZ2 CHPT1 RPTOR ANAPC16 RBPMS2 DAD1 CROCC L3MBTL3 CEBPZOS RGS17 FREM3 SYCE1L EBPL BTN3A2 ZNF793 ANXA4 NBPF1 SLC27A1 PCNX1 NIBAN1 FAM89A NT5M ACSM1 EMP3 NMI DHRS7 GSTM4 IGSF22 FCGR2A ITPR3 SLC15A4 HOXB2 MYCBPAP CCL4L2 ZNF791 DARS1 PPT1 GJB6 S100P FAM177B AGA ZNF786 NCF4 IRAK3 CALHM2 ZC3HAV1 GFI1B ARRDC4 SRI DBNDD1 VOPP1 TMEM50B RGS1 RBM6 KLRC1 SLCO5A1 TIGIT NME1 ISCA1 ETFDH P2RY11 HLA-DPB1 RRAS2 CDC42BPA TCL1A KCTD11 WDR86 KANK1 FAM107B DEAF1 TMED9 BTF3 SCGB3A1 RPL8 SERPINB9 TRIB2 TTC12 SAXO2 BACC1 CLEC4F ST3GAL5 MRPL28 RAB6A CD300C CNIH4 NUDT14 TRAPPC4 SPRYD4 PSMG4 COX11 TRPC3 IVNS1ABP RNASEH2C GCNT2 ATP6V1E2 GPR137B KNOP1 FAM229B ACER3 LLGL1 LRRFIP1 SEMA4D MROH6 PAX8 TSPAN4 DMAC2L CSTB PGGHG CLIC3 MYO1F ANXA2R COL9A3 CCZ1 EEF1D AOAH EXOC3 ITGAD MT1E MGLL ODF2L CLK4 ZNF83 GAPDH ZNF138 SPINT2 HK2 RPL32 MYOM2 CCL4L1 FAM167A UGT2B17 RMI2 CTNNAL1 PCBP3 VPS28 EVI2A MTR SLC25A4 ADRB1 PTPRA MARK3 PPP1R9A MAP3K20 PROK2 DAGLB CCNB1IP1 TMEM156 CARMIL1 PHPT1 GSTM1 RPS23 ENDOD1 FOLR3 RCHY1 CACNA1A CPOX EPHX2 ZNF154 VNN1 MYLIP TC2N COTL1 SURF1 CEMIP2 HLA-C IGFLR1 VDAC2 INTS5 AKAP12 AHNAK CCNG2 PLEKHA1 ABHD10 IFIT5 TMEM258 USP44 CAT STK4 SLC26A5 BIN1 MAL SOCS2 NCOA4 MORN3 GALT WIPI2 ZNF506 SNCA COQ6 FBXL4 POMZP3 ADCY3 ILKAP POLR2J3 ADHFE1 IMP3 IL12RB1 KDELR2 CASP8 C9orf78 IRS1 METTL18 NXPE3 ST6GALNAC6 SOWAHC ANKDD1B MACROH2A1 ST6GAL1 ZNF708 EIF4G3 YEATS4 BEGAIN SYTL2 POLR1E TXNDC15 TTC3 NDUFAF1 WDR1 TMEM14C FCN1 ATF5 SDSL LRRC61 PRPF6 BBLN SCFD1 EEF1AKMT2 C11orf71 HEXD CD151 S100A10 CIAO1 LGMN PTGDR RPL10A WDR41 PPM1M TLK1 FAM110B TUBA1B CCL3 POR MX1 LSR FAM181B HMBS CAMLG CALHM6 VAV3 SFT2D1 ZBTB1 SERAC1 HSD17B8 ACAP1 SNX16 CD47 ATF4 NIPSNAP3A CD3E USF1 GOLGA8A SKAP2 MIMS2 HOPX ITIH4 SLC18B1 LYPD2 FAU TMOD1 KDM4B RAI14 RNF157 ARHGEF10 FOXRED2 ABRACL GBP7 GTPBP8 MED30 LAMTOR4 CCDC69 KIAA1671 XPNPEP1 SLC12A7 TNFRSF10A DDX60L RICTOR IL24 TNFRSF10B ZNF586 MTUS1 MRPL51 WBP1 DIRAS1 MGAT3 LPIN2 TNIP1 NDUFS5 ATG10 MAX DNAJB1 CD59 JUP ANGPT2 LURAP1 SFXN4 C12orf75 MRPS6 OAT PROM1 FBXL18 SPSB2 TMEM45B PSMF1 SAR1A SVBP SMIM26 KRT73 ZNF30 UBE2I COX7A2L LMOD3 BSPRY SYNJ2 ZBTB32 PRSS3 SANBR SELL CHCHD10 ZNF516 FIGNL1 RPRD2 TXK ZNFX1 LRP6 ROBO3 NR2F6 LILRA5 ZNHIT1 CYP2D6 LY6E KLHL27 LILRB1 SCAND1 FAM184B PXYLP1 KIR2DL3 ZNF737 TRIM4 VMAC ZNF429 ARPC4 BBS2 SPATA9 FUT8 NDUFB1 HMBOX1 MARCO HDGFL3 CCSER2 GADD45G SLC22A31 REEP4 TUFM AFAP1 IGF2BP2 ARPC5 DIS3L SLC35D4 CLEC11A AKAP8 HLA-DRB5 TNFRSF18 CIBAR1 PFN2 CALM3 EPB41L3 PLGRKT HSD17B11 ARHGAP21 DUT GCC2 DIXDC1 PHF11 SLC67A1 RSU1 SH3TC1 CD83 RPL13A LSM6 CHST13 FNIP2 CTSW PCBP2 ESD RPL36AL ZC2HC1A GPR180 FAM3C CBR1 TAPBP SDHAF4 ZNF100 CEACAM3 ACAT2 CENPC GFM1 IGFBP3 OSBPL11 REL GHRL BLVRA TSEN54 ZNF302 MLKL SMYD2 ALKBH7 PDS5B HLA-E GREM2 ASPH AKR1C3 PCSK7 UCP2 H1-3 GRTP1 SCCPDH SETD9 RRP7A ROGDI EPHX4 EPDR1 LAX1 LONP2 SRGN FCRLA MIDEAS OASL SYS1 PLCB2 XRRA1 SUSD3 CMTM8 PKHD1L1 SLC44A2 MORC3 SAMD10 CRELD2 RIC3 SUMF1 BRD7 TXNDC11 SLC44A5 CMSS1 NCF2 RGS10 HMGN2 SOD2 PMS1 ATIC PABPC4 HERPUD2 RPS9 GATM DENND10 PDE7A FAHD1 NCBP2 MRPL10 HES6 PRDX5 BCL7A ATP9A ZDHHC19 LAMB1 ALPK1 PTEN EPSTI1 HSBP1L1 PDXK S100A12 HSDL2 VMA22 KRT1 CTNNA1 ADAM17 TOGARAM2 HBA2 UBA6 LRRC14 OAS1 TECPR1 MACF1 TCOF1 CRLF3 CISD1 MIX23 RIOK3 FOXRED1 PAG1 RPRM ZNF677 ACP1 OLIG1 ATP10A B3GAT1 GALNT2 SAMSN1 DEGS1 MTERF4 OPTN GPR27 CRYL1 MGRN1 PLGLB1 ADARB2 SLX9 FAM241A MYO15B S100B BRI3 C9orf72 SPATA33 KIAA0040 HPCAL4 DOCK8 DHX58 FCGR1A ZNF266 NPHP3 MAST2 RFTN1 CORO1B STMN3 KRT72 ASB15 DPYSL4 LIMS2 ANTXR2 ANK1 HEBP1 TRAM1 CYP27A1 GALNT10 UNC45B INO80B EVA1C DENND3 STOX1 BST2 SF1 MRNIP CTSG MT2A TACSTD2 IL12RB2 OSGIN2 CHMP3 CAMK4 LGALS9B ZNF584 HOXB4 VIT PSMB11 ANGEL2 GINM1 HLA-DQA2 CAPG FAAH TMEM244 HACD4 MS4A6A RPL27A CYBRD1 DRAM2 PRPF40A EFCAB13 PRX NDUFS8 SNRPD2 HBQ1 P2RX5 TMEM87B ACBD3 ZNF254 KHDC1 ATF6 RPL14 ZNG1A KNDC1 DDX6 PGLYRP2 RPL12 PRB3 DST IL18RAP ATP2C2 ZNF324 GGNBP2 NRROS CUBN SPPL3 PLEKHO1 ZDHHC7 MYO1G LATS2 TESPA1 RPS8 PAQR6 ARSA CCDC167 FYB1 RLN1 MRPL32 ARHGEF5 HAX1 NDUFC2 DMAP1 PTCH1 RPL13 PTGER2 CENPK TCEA3 PCM1 ARHGAP44 TXN2 CALR PGS1 ORMDL1 COL18A1 MC1R NEK8 ARHGAP24 NDUFV3 CTSA CD96 TTC39C FXYD2 RPS18 RPS6KL1 CRHR1 PDGFB GSTP1 NECTIN2 NME3 UQCRH LIMD1 GOLGA8Q IKZF2 CERS4 ATP9B GIMAP4 SUCLG2 ATF7IP2 TAF1C PSAT1 SNRPF SMARCE1 PSME4 NBPF3 FAS ARPC3 ARL6IP4 RPS6 IGLL1 GPX7 FUT2 CEP78 ATP1B1 ANAPC13 GFPT1 EMB REV3L BIN2 CDK5R1 NRG1 SH3GLB1 MCC PLCE1 SPOCK2 RAC2 GSN NCOA7 PARP1 TULP2 THOC3 SLC25A3 ISCU CST7 ERP29 HPS1 RPUSD2 MSRA SNX18 PDLIM1 ST6GALNAC1 ZNF107 LLGL2 TMEM18 SP140 CCDC85A CASP7 SLCO3A1 SMAP1 ITGB2 CDC14A PCMTD1 TMEM176B IKBKE RPL28 GBP3 LPAR3 KCNK17 TMTC1 TSPAN32 CAMKK2 C1QB CD101 CENPW CRYGN DNM1L MRPS33 PLD6 STMN1 PCSK6 MTRF1L GPA33 OSBPL5 AZI2 ACY3 PTGIR TSKS CLIP3 PNRC2 MKRN1 PBX3 PGPEP1 MRPL41 MRPS10 IL16 FCRL2 TMEM220 INSR RAPGEF6 PYHIN1 KCNN1 PLPBP AKR1C2 GPATCH11 TBC1D4 SYMPK CYP4V2 RPL22L1 ATP6V0E2 GYPC RNGTT GPX1 ARHGEF7 MRPL42 MRPL48 GTF3A ZNF502 ICAM4 FAM153A C19orf12 PYGB CIB1 RHOH CD53 PHOSPHO2 RNF168 RNF24 SUCLA2 GSDMB ZFP36L1 NSUN5 IGSF8 SLC2A4RG BLK CHPF TNFSF12 KIR3DL1 FKRP PLEK RYBP G3BP2 MDGA1 RABL2B PDE6G ANKRD55 UAP1 FNTB PHACTR4 SLC16A4 PYCR2 ADTRP SH3YL1 NTPCR RAD54B MT1F IMPA2 WWP1 CLEC12A CMTM7 MTFP1 PASK DSTN ZNF684 SVIP SNRPD3 HMGN1 IRF3 BCR C1QA NBL1 CD37 ZNF431 HOMER3 MGMT C20orf96 PPIL3 GSC APOBEC3A RBM26 LRRC37A TYMP RIBC2 USP53 SERP1 BIK POLR2J TBC1D9B TESC LAMC3 ENPP4 CCDC92 AVL9 ACP5 SESTD1 IGLL5 RGS16 TLR6 RETREG2 RNF166 BCAS4 ATAD1 TOMM7 IKBIP AGAP4 ACAA2 TMEM97 CCDC88A AGTRAP SNPH CHN2 CASP6 REEP5 EI24 GLYCTK MILR1 ERICH1 RHNO1 NDUFA6 ALOX5AP TP53I11 FYN GRIK4 SC5D POMC B4GALT4 CCND1 NAA40 MRPL20 PSTPIP1 NUCKS1 SGCD PHYKPL RORB MT3 NSG1 MTHFR DYSF PRDX6 FPR1 AP2A1 DTD1 UBA52 GPR155 MRPL18 TCF25 ALDH9A1 IL6ST
Column: 12672_2025_2291_MOESM1_ESM.xlsx-multi_SMR-Table_S16_The_multi-SNP_SMR_results_of_colorectal_cancers; 12672_2025_2291_MOESM1_ESM.xlsx-multi_SMR-Unnamed_2

Genes (19): SNIP1 GNL2 AKIRIN1 RHBDL2 POU3F1 MYCBP INPP5B ZC3H12A MANEAL MTF1 SF3A3 YRDC UTP11 FHL3 C1orf122 CDCA8 AIRIM RRAGC MEAF6
Column: 12672_2025_2291_MOESM1_ESM.xlsx-pleiotrory-Unnamed_7; 12672_2025_2291_MOESM1_ESM.xlsx-pleiotrory-Unnamed_10

Paper: PMC12033153 (part 3 of 3)
